Paper: PMC9157497
Gene lists read by software from the paper's tables and supplementary files (Rummagene). Names were converted to human gene symbols, whatever the organism studied; row order is not kept.

Column: Table_2.xlsx-ADA1_related_genes-Unnamed_0
Caption: The detailed information of the clinical sample is listed in **Supplementary Table 2**  The list of ADA1 and ADA2 expression related genes and function enrichment of these genes  Click here for additional data file
Genes (19): RRM2 SHOX2 RARRES1 NKG7 TUBA1B MYBL2 CENPW CALHM6 GZMB HAPLN3 MTHFD2 COL22A1 IL15RA BIRC5 SH2D2A UCK2 RHEBL1 CENPA CDKN3

Column: Table_2.xlsx-ADA2_related_genes-Unnamed_0
Genes (390): FYB1 FPR3 CD8A CASS4 FOLR2 PTGER4 IL2RA ACP5 RUBCNL HLA-DRA AP1S2 KBTBD8 MS4A7 SLC1A3 IL2RG GPR18 MPEG1 CXCR6 CD226 FCMR CD40LG STX11 ARHGAP30 ADPRH TLR8 LYZ SELPLG SH2D1A TRAT1 PKD2L1 IL16 TYROBP SCIMP CCL4 CTSB KCNAB2 NKG7 HS3ST2 FPR1 PTCRA GMIP C1QB PRKCB NPL INPP5D CD300LF CD53 EMILIN2 IL12RB1 EOMES HCST DOCK10 KLHL6 ADAMDEC1 IFI30 CIITA PLA2G7 CD3D GPR34 HTRA4 MS4A6A ICOS C3AR1 CLEC12A SLC29A3 CMKLR1 SLA FASLG AKNA MS4A4A JAKMIP1 CYTH4 AOAH BCL11B TNFSF13B HLA-DMA LILRB2 SP140 SIT1 TNFRSF1B ATP6V1B2 C3 POU2AF1 PSAP LRRC25 AIF1 TBC1D10C PRF1 PTPN7 LILRA6 CEACAM21 RASSF5 DOK3 GAB3 FCER1G JAML SCML4 GPR183 TLR4 GPR65 C2 GIMAP2 NCF4 HCLS1 JCHAIN CTSS CD68 FCGR2C SAMHD1 LPXN IL21R GIMAP1 CCR7 CSF2RB TRAF3IP3 MFSD1 APOC1 NLRP3 HLA-DOB MYO1F PTPRC HLA-DQB1 NCF2 BTK IL10RA C16orf54 HK3 SIRPG PIK3CD ZC3H12D IRF8 ADAP2 FGR FCGR2B CCDC69 CD247 CD300C CHIT1 C1QA CCRL2 GAS7 TLR7 NCR3 TASL HVCN1 OTOA PIK3R5 ARHGAP15 SASH3 CD14 LCP1 FCGR3A KLRK1 ITGAD MEI1 APOL3 NLRC4 PYHIN1 WIPF1 SPN CYTIP CPVL CELF2 CRTAM RNASE6 MARCO PSTPIP1 HLA-DQA1 CORO1A CCR4 MNDA PLCB2 GPR171 CD200R1 BIN2 SLA2 FAM78A C1QC PEAK3 RGS18 IL10 HCK NCKAP1L SAMSN1 ZBP1 SLC37A2 LAPTM5 DOK2 P2RY13 CD163 SMAP2 WDFY4 CLEC4A MSR1 FKBP15 CR1 RASGRP4 CD5 GRAP2 VSIG4 CD6 HLA-E CD300LB PDE4B CD27 IRF4 PILRA FCGR1A TBXAS1 LILRB3 HAVCR2 TMEM150B SIGLEC5 CCR2 PIK3CG GBP5 FGD2 SIRPB2 CD74 GAPT CYRIA GPNMB ACAP1 CCR1 ZNF804A DTHD1 SLC15A3 LY9 CD209 CD37 LCK CCL5 LY86 MAN2B1 TMEM273 CD96 C5AR1 ZAP70 RASAL3 ARHGAP25 ADA2 TAGAP CD72 PTAFR IL18BP TIFAB CSF1R CD80 FCGR2A GPSM3 SIGLEC14 ARRB2 IL7R LAIR1 CD244 HLA-DOA APOE THEMIS ITGAX TRPV2 RCSD1 APOC2 APOBR GZMK CD48 S1PR4 CD3G TIGIT LCP2 FCRL6 HLA-DRB1 GM2A IKZF1 CST7 DPEP2 NOD2 ZNF831 ARHGAP9 CYBB PDCD1LG2 SNX20 LIPA MAP4K1 TM6SF1 CSF2RA HLA-DQA2 CD33 CD3E CD86 CD180 PARVG CTSZ DEF6 DCANP1 SOWAHD IGSF6 OLR1 NRROS LILRB5 CLEC7A CD2 MAFB TMC8 CD300A IL2RB SRGN SLC31A2 P2RY10 RHOH SPI1 DOCK2 SIGLEC9 CLEC10A HLA-DPA1 VAV1 EVI2A LILRB1 STAT5A MYO9B C1orf162 PLEK NFAM1 LSP1 SLAMF1 GIMAP4 SLAMF8 SIGLEC10 FMNL1 CD52 PLA2G2D CXCR3 CD69 LILRB4 WAS FGD3 CD84 VNN2 PRAM1 UBASH3A GGTA1 ITGB2 ITGAM DNAJC5B FERMT3 DNASE2B GPR141 DCSTAMP RUNX3 PLEKHO2 SLC9A9 GFI1 TIPE2 ASB2 LILRA4 STK10 HLA-DMB PRDM1 TNFSF8 HLA-DRB5 CCL18 MFNG SLAMF6 SNAI3 PREX1 CD28 CD38 OSCAR GNGT2 SLC24A4 ITGAL ITK SIGLEC1 SELL SLCO2B1 EVI2B FCRLA AGAP2 SIGLEC7 PTPN22 CCR5 SLAMF7 CD4 HLA-DPB1 LILRA1 ADORA3 NCF1 ABI3 KCNJ5 RTN1 SIGLEC8
